Paper: PMC13767728
Source: Rummagene, which extracts columns of genes from supplementary tables. Genes are given as human symbols even where the study used another organism, and not in the table's order.

Column: NIHMS2219892-supplement-1.pdf-0-Transcription_Factor; NIHMS2219892-supplement-1.pdf-3-Unnamed_0
Genes (6): ATF2 CTCF FOXA1 LEF1 SCRT1 TCF7L2

Column: NIHMS2219892-supplement-4.xlsx-Sheet1-Unnamed_6
Genes (903): ABCB10 ABCC11 ABHD12 ABHD17C ABHD2 ABR ACACA ACBD6 ACOXL ACTG1 ACTN4 ADAM12 ADAMTS3 ADCY5 ADD3 ADGRG6 ADGRV1 ADK ADTRP AEBP2 AFDN AFF3 AGAP1 AGBL5 AGK AGPS AHDC1 AHNAK AHR AIMP2 AKAP6 AKAP8L AKT1 ALDH16A1 AMHR2 AMMECR1 AMOTL1 ANKRD11 ANKRD13A ANKRD33B ANO6 ANTXR1 ANXA4 AP2B1 AP2S1 APLP1 APOLTP AQP6 ARFGEF3 ARHGAP21 ARHGAP26 ARHGAP28 ARHGAP35 ARHGAP44 ARHGEF1 ARHGEF10L ARHGEF17 ARHGEF2 ARHGEF28 ARID1A ARID1B ARK2C ARPC1A ARPC5 ARRB1 ASXL2 ATE1 ATF7 ATG5 ATG7 ATOH8 ATP11A ATP9A ATRN AUTS2 B4GALNT3 B4GALT1 BABAM2 BACH2 BAIAP2 BARX2 BASP1 BAZ2B BBS9 BCAS3 BCL11A BCL11B BCL2 BCL9L BHLHE40 BMF BMP7 BMPER BRD4 BRMS1L BTBD9 BTG2 C12orf76 C19orf12 C1orf21 C2CD3 C2orf76 CA2 CABIN1 CACHD1 CACUL1 CADM1 CAMK1D CAMK4 CAMKMT CAMSAP1 CAMTA1 CAPN2 CAPZB CARMIL1 CASK CASZ1 CAV2 CAVIN1 CCBE1 CCDC33 CCDC85C CCDC88C CCNY CCS CDC14A CDC42BPB CDC42EP4 CDK15 CDS2 CDYL2 CECR2 CELF2 CENPC CEP170B CERS6 CFAP43 CFAP45 CHMP4B CHRNA5 CHST11 CHST15 CIC CLIC5 CLIP2 CNIH1 CNOT6 COA8 COG3 COL21A1 COL4A2 COL6A5 CORO1C CORO2B CPD CPE CRADD CREBBP CRIM1 CROCC CTNNA1 CTPS1 CTSH CTU1 CUL4A CUL4B CUX2 CYP4V2 CYP4X1 CYRIA CYSTM1 DAB1 DAPK1 DAPL1 DCDC2 DDAH1 DEDD2 DENND2A DENND5A DESI2 DHRS2 DHRSX DIP2C DIS3L2 DISP1 DLL3 DMD DNAH11 DNAH17 DNAH8 DNAJB6 DNAJC15 DOCK8 DOP1B DPF1 DPYSL5 DSE DST DUSP14 DUSP6 DYM DYRK1A DYRK4 EBF1 EBF3 ECE1 EDARADD EDIL3 EFNA5 EGLN1 EIF2AK4 EIF4H ELAVL1 ELL2 EML2 EML4 ENSA ENTREP2 EPAS1 EPB41 EPB41L4B EPHA3 EPHA4 EPHA7 EPN2 ERC1 ERCC1 ERFE ERI2 ERICH1 ETHE1 ETV4 EVL EWSR1 EXOC6B EXPH5 EXT1 EXTL3 EYA4 FAF1 FAM174B FAR2 FARP1 FARS2 FAXC FBL FBLIM1 FBLN1 FBXO17 FER1L5 FGD1 FGF2 FGGY FHIP1A FIZ1 FLNB FLOT2 FLT1 FLT4 FLYWCH1 FMN2 FMNL2 FMNL3 FNDC3A FOXK2 FOXO1 FOXO3 FOXP2 FOXP4 FRAS1 FRMPD4 FRY FSTL4 FTO FYN G6PD GAB1 GALNT6 GALNTL6 GARNL3 GARRE1 GAS7 GATAD2A GCNT1 GDF11 GDF15 GDNF GFOD1 GFRA1 GHR GIT2 GLG1 GLP1R GLTP GMDS GMPR GNA12 GNAI1 GNAI2 GNAS GOLM1 GPATCH1 GPRC5A GPRC5B GRAMD1A GRB2 GRIN2B GRK3 GSE1 GSS GTPBP1 GUCA1B H6PD HAUS5 HEG1 HHAT HIBADH HIPK2 HIRA HIVEP3 HLA-DPB1 HNRNPL HNRNPM HNRNPUL1 HOXA13 HOXC6 HRK HS3ST3A1 HS3ST3B1 HS6ST1 HYCC1 IER5 IFFO1 IFFO2 IFT38 IFT54 IGDCC4 IGF1R IGF2BP3 IGFBP5 IGFBP7 IKBKE IL1RAP IMMP2L INA INHA INPP5A INSR INTS7 IQCH IQSEC2 IRF2BP1 IRF4 ISLR2 ITGA8 ITGB3 ITGB5 ITPKB ITPR1 JAG1 JARID2 KALRN KANSL1 KAT2B KAT6A KCNAB1 KCNAB2 KCNMA1 KCNN3 KCTD2 KDM2B KDM4B KDM6A KHDC1 KIAA1217 KIAA1671 KIF7 KIFC3 KLF15 KLF9 KLHL29 KLHL32 KMT2B KMT2E KMT5B KRT15 KRT8 KSR1 L3MBTL4 LAMB1 LAMC2 LAMP2 LARP4B LASP1 LCOR LDLRAD4 LEF1 LGALS3 LGALS4 LHFPL2 LHX2 LIFR LIMD1 LIMK2 LIMS1 LIN28B LMX1A LONRF2 LRFN1 LRIG3 LRMDA LRP2 LRP3 LTBP2 LTBP3 LTBP4 LYN MACROD2 MALT1 MAOA MAP1B MAP2K3 MAP2K5 MAP3K12 MAP3K14 MAP3K9 MAPK1 MAPK10 MAPK4 MARK4 MAST4 MB21D2 MBNL1 MBNL2 MBP MCC MCRIP1 MCTP2 MECOM MED13L MED27 MEGF11 MEGF8 MEIS1 MEIS2 MET METAP1D METTL16 MEX3B MFSD11 MGAT5 MGLL MICALL1 MLLT10 MLLT3 MMP2 MN1 MOB3B MPHOSPH9 MPRIP MREG MRPL48 MRPS27 MRPS6 MRTFA MTHFS MTMR3 MVB12A MXI1 MYH9 MYO10 MYO1B MYO1E MYO5B MYOF MYPN NACA NAV1 NAV2 NCAPG2 NCKAP1 NCOA3 NCOA5 NCSTN NDUFA12 NDUFA9 NEBL NEDD4L NEDD9 NEK11 NEO1 NEURL1 NF2 NFATC2 NFATC4 NFIA NFIB NFIC NFIX NGF NHSL1 NHSL2 NIBAN1 NID2 NLRP1 NME5 NMT1 NMT2 NOSIP NPAS2 NPHS1 NPM2 NRP1 NSD1 NSMCE3 NSUN3 NTF3 NTN1 NTNG2 NVL NWD1 NXN OGT OLFML2A OLFML3 OPA3 OSBPL3 OSBPL8 OSMR OTP P3H4 PALLD PALM2AKAP2 PALMD PAM PARD3 PARD3B PARN PBX1 PBX3 PCCA PCDH1 PCGF2 PCNX2 PCSK6 PCYT1B PDE10A PDE4B PDE4D PDE8A PDGFRL PDLIM5 PDZD2 PEPD PERP PFKP PHC2 PHLDB3 PHYKPL PIEZO1 PIEZO2 PIGL PIGN PIP4K2A PIPOX PISD PITPNB PITPNC1 PKIB PKM PKNOX2 PLAC1 PLAUR PLCB1 PLEKHA7 PLEKHF1 PLEKHG1 PLEKHG2 PLEKHG3 PLEKHG4B PLEKHH3 PLXNA1 PLXNA2 PLXNA4 PMAIP1 POLE2 PPARD PPEF1 PPM1H PPP1R14C PPP1R18 PPP2R5E PPP6R3 PPTC7 PRDM16 PRELID2 PREP PRKCA PRKCE PRKCH PRKD1 PRKG1 PRP4K PRPF8 PRR36 PRR5L PRRC2B PRRG1 PRRX2 PRUNE2 PSAP PSD3 PSEN1 PSMG4 PSPH PTK7 PTP4A1 PTPRG PTPRJ PTPRM PTPRR PUM1 PWWP2A PXDN QSER1 QSOX1 RAB31 RAB9A RABL6 RAC1 RAD51B RAI1 RALGAPA2 RAPGEF3 RAPGEF4 RAPGEF6 RARA RASGRF2 RASGRP1 RASSF8 RB1 RBFOX2 RBFOX3 RBM20 RBM39 RBM48 RCSD1 REEP3 RELL1 REPS1 RERE RGL1 RGS9 RHBDL3 RHPN2 RIMKLB RIN2 RNF121 RNF157 RNF187 RNPEPL1 ROBO1 ROBO2 ROR2 RP1L1 RPH3AL RPL3 RPS19 RPTOR RSBN1L RTN4R RUNX2 RXRA SAMD4A SAMD4B SAXO1 SBSPON SCAMP2 SCAPER SCART1 SCLY SCNN1B SDC1 SEC31A SEH1L SELENOF SEMA3C SEMA3E SEMA5B SEPTIN9 SERINC5 SERTAD4 SETBP1 SETD2 SETX SH3BGRL2 SH3GL3 SH3KBP1 SH3PXD2B SH3RF2 SH3RF3 SHISA9 SHTN1 SIL1 SIN3A SIPA1L2 SIPA1L3 SIRT2 SKI SKIDA1 SLC22A23 SLC23A1 SLC25A21 SLC30A6 SLC35E3 SLC35F1 SLC44A3 SLC44A4 SLC44A5 SLC47A1 SLC6A3 SLC6A6 SLC7A5 SLC8A2 SLC9A6 SLC9A7 SLIT3 SLX4IP SMAD1 SMAD3 SMAD7 SMARCB1 SMCHD1 SMOC1 SMOX SMPX SNCA SNF8 SNRNP70 SNRPA SNX10 SNX29 SOBP SOCS7 SORBS1 SORBS3 SPECC1 SPOCK1 SPTB SPTBN1 SPTBN4 SRBD1 SRGAP1 SRGAP3 SRSF3 SSH2 SSRP1 ST8SIA6 STAT4 STAT6 STIP1 STK10 STK17A STK4 STON2 STRA6 STX8 STXBP6 SUFU SUGCT SUPT5H SUSD4 SUSD6 SVIL SYBU SYN3 SYNGAP1 SYNJ2 TACC2 TANGO6 TAOK1 TAX1BP1 TBC1D22A TBL1XR1 TCF12 TCF20 TCF4 TCF7L1 TCF7L2 TEAD3 TENM3 TENT4B TENT5A TFCP2L1 TFG TGFBR3 THAP8 THRA THRB THSD4 TIAM1 TIAM2 TIMMDC1 TIPIN TLE1 TLE3 TM9SF3 TMEM100 TMEM120B TMEM131L TMEM92 TMOD1 TNS2 TOM1L2 TOMM70 TOP6BL TP53BP2 TP53INP2 TPD52 TPPP TPRN TRAFD1 TRAM2 TRERF1 TRIM16 TRIM2 TRIM31 TRIM33 TRIM9 TRIO TRIP11 TRMT44 TRPV2 TSHZ3 TSPAN18 TSPAN3 TSPAN9 TTC28 TTC39A TTLL5 TUBA4A TXLNA TXLNG TXNRD2 UBA6 UBE2H UBE2L3 UBP1 UGT3A1 ULK4 UNC5B UPF1 UQCC1 USP10 USP20 USP32 USP54 USP9X UST VANGL1 VAPB VASH1 VAV3 VDAC1 VGLL4 VKORC1L1 VPS37B VTI1A VWA5B1 WAC WDFY2 WDR25 WDR62 WDR70 WDR88 WLS WNT2 WNT6 WNT8B WRNIP1 XPO6 XRCC6 XRN2 XYLT2 YPEL2 YWHAQ ZBTB10 ZBTB16 ZBTB7C ZFAND3 ZFAND6 ZFHX3 ZFHX4 ZNF423 ZNF521 ZNF536 ZNF608 ZNF609 ZNF674 ZNF865 ZNRF3 ZSWIM6 ZSWIM9

Column: NIHMS2219892-supplement-4.xlsx-Sheet1-Unnamed_14
Genes (377): AATF ABCB8 ABHD2 ABR ABTB3 ACACA ACBD6 ACIN1 ACTB ACTG1 ACTN4 ADAM11 ADGRA2 ADK AGPAT3 AHDC1 AKAP13 AKAP6 AKT1 AMOTL2 ANKRD13B ANKRD28 APOLTP ARB2A ARHGAP10 ARHGAP35 ARHGAP44 ARHGEF28 ARIH1 ARK2C ARVCF ASCC1 ASH1L ASPSCR1 ATOH8 ATP4A ATP7B ATXN1 AXIN2 BAIAP3 BCL11A BHLHE40 BLOC1S5 BNIP3L BTRC C19orf25 C19orf47 C1orf21 CAB39 CAMK1D CAMK4 CARHSP1 CCDC167 CCDC88C CCNY CD109 CDR2L CELF2 CENPX CEP170B CFAP20 CFAP77 CHD2 CHIC2 CHN1 CHST8 CLN8 CMSS1 CNNM2 CNNM4 CNOT12 CNOT6 CNTFR COQ2 CORO2B CPE CTBP2 CUBN CYP27C1 DEGS2 DHX8 DLC1 DLX4 DMD DOCK4 DPCD DPF1 DPY30 DSE DST DYNC2I2 E2F5 EBF1 EBF3 ECE1 EDEM1 EFHC1 EGLN1 EGLN3 EHBP1 ENAH EPN3 EPOP ERFE ERGIC1 ERN1 EYA1 FAAP100 FAM222B FASN FBXW4 FGGY FLNA FOXO1 FZD9 GAS2L1 GATAD2B GLI2 GLIS2 GLO1 GNAS GNGT1 GPR156 GPRC5C GPS1 GRB2 GREM2 GRIK5 GTF2F2 H3-3B HDLBP HEXB HHAT HLCS HNRNPA1L3 HOOK2 HRK HS3ST3B1 HS6ST1 IER2 IFFO2 IGF1R INTS7 IQGAP1 ITGB1 ITGB3 JAKMIP2 KANK1 KCNC3 KCNMA1 KDM2B KIF17 KLF13 LAMA2 LAMC2 LARP1 LARP6 LASP1 LBH LCLAT1 LDLRAP1 LEPR LGALS3BP LLGL2 LMTK3 LRP3 LRRC49 MAGI1 MAML3 MAP1B MAP2K5 MAP4K5 MAPK4 MAST4 MED12L MEF2A MERTK MICAL3 MICALL1 MIGA2 MLLT1 MLXIP MNT MOB3A MPDZ MR1 MRC2 MRPS27 MTUS1 MXRA7 MYBBP1A MYH9 MYO1D NAV2 NCOR2 NCSTN NDUFC1 NFE2L1 NHERF1 NHSL2 NHSL3 NKAIN2 NLK NMT1 NOC2L NRN1 NRP1 NSMCE2 NTMT1 NUAK1 NUBPL NXN OGFOD1 OGT OSBPL6 OTUD7B OVGP1 PARD3 PBX1 PBX3 PCGF2 PCMTD1 PCNX2 PCYT1B PEPD PFKL PGF PGS1 PHLDB3 PHYKPL PIEZO1 PIEZO2 PIP5K1C PISD PITX3 PLA2G6 PLCD3 PLEKHG1 PLXNA2 PLXND1 PMS1 POLR2A POLR3GL POU2F1 PPM1F PPP1R18 PPP2R5C PPTC7 PRCD PRDM16 PRICKLE2 PRKCH PRKG1 PSEN1 PSPH PTK7 PTPA PTPN14 PTPRM RAB11FIP4 RAB2A RAI1 RALY RANBP17 RARA RAVER2 RELT RFX3 RGP1 RGS6 RIMKLB RND2 RNF126 RNF187 RPA3 RPL3 RPS4X RRP15 RTN4 RTN4R RTN4RL1 RYR2 SAP30BP SCAF8 SDC1 SEMA6D SEPTIN9 SERTAD1 SH3BP1 SH3BP4 SH3GL1 SH3GL3 SH3RF3 SIPA1L2 SKI SLC16A5 SLC22A23 SLC39A11 SLC41A3 SLC44A5 SLC45A4 SLC47A1 SLIT3 SLITRK1 SLX4IP SMOC1 SMTNL2 SMYD4 SND1 SORBS3 SORCS1 SP1 SPATS2L SPEF1 SPINT2 SPRED2 SPRING1 SPTB SRCIN1 SSBP4 STAC2 STAT6 STEAP3 STK10 STON2 STX1B STXBP6 SUSD4 SYBU SYNM TBC1D16 TBC1D5 TCF4 TCF7L2 TEAD3 TEPSIN TFAP2A THRA THSD4 TIAM1 TIPIN TLE5 TMCC1 TMEM201 TMEM92 TMOD1 TNS2 TOM1L2 TP53BP2 TP73 TPD52L1 TPRN TRERF1 TRIM47 TRIM54 TRIM8 TSC22D3 TSHZ2 TSHZ3 TSPAN9 TTC23 TXLNG UACA UBE2Q2 UBE3D UIMC1 USP54 VCAN WBP1L WNT7B WNT8B WRNIP1 ZBTB10 ZFHX3 ZNF536 ZNF704 ZNRF3

Column: NIHMS2219892-supplement-4.xlsx-Sheet1-Unnamed_22
Genes (741): ABCD3 ABL1 ABR ABTB2 ACACA ACIN1 ACO2 ACOT7 ACTB ACTN1 ADAMTS1 ADARB1 ADD3 ADGRA3 ADGRV1 ADK ADNP2 ADORA2B ADSS2 AFAP1 AFAP1L2 AFDN AGAP1 AHDC1 AHNAK AHR AIMP2 AKAP6 AKT1S1 ALDH3A2 ALPK2 ALS2 ANK3 ANKRD6 ANO6 ANP32A ANTXR1 AOX1 AP3S1 APP ARF6 ARHGAP26 ARHGAP28 ARHGAP42 ARHGEF10L ARHGEF7 ARID1B ARK2N ARSB ASAP1 ASCC2 ASIC4 ASXL3 ATF3 ATG7 ATP8B1 ATXN1 ATXN7 AUTS2 AXIN2 B3GLCT BACH1 BACH2 BAG3 BAHCC1 BAIAP2 BAMBI BASP1 BAX BAZ1A BCAS3 BCL11B BCL2 BCL7A BCL9L BICDL2 BIRC5 BMPR1B BORCS5 BRD3 BRIX1 BTBD9 BTG3 BTRC C12orf76 C14orf39 C19orf25 C1orf159 C1orf198 C9orf152 CACHD1 CAMK4 CAMKMT CAMTA1 CAP2 CAPN2 CASP3 CASTOR2 CASZ1 CBX6 CCDC3 CCDC68 CCDC85C CCDC97 CCND1 CD81 CDC25C CDCA7L CDK6 CDKN1A CDR2L CDYL CEBPG CECR2 CELF2 CEP170B CERKL CFAP20 CHAF1A CHCHD3 CHD2 CHD3 CHD5 CHMP4B CHRM3 CIC CLDN4 CLIP1 CLN8 CMTM7 CNNM3 CNTNAP2 COA1 COA7 COL5A1 COLEC12 CORO1C CORO2B COX6B1 CPVL CRB2 CREB5 CREBBP CREBRF CRK CRTAC1 CRTC1 CSTPP1 CTBP2 CTCF CTNNA1 CUEDC1 CUX1 CUX2 CXXC5 CYB5R3 DAAM1 DENND1A DENND5A DENND5B DHX30 DIAPH1 DIDO1 DIP2B DISC1 DLC1 DMD DNAH10 DNAH17 DNAJC1 DNAJC15 DPY30 DSC3 DSE DST DUSP10 DUSP8 DYNC2I2 DYRK1A E2F1 EBF3 ECE1 EDEM1 EEIG1 EFCAB6 EFNA3 EFNA5 EFNB2 EGFR EHMT1 EIF2AK3 ELF3 ELL2 ELOVL5 ELP1 ELP5 EME2 EN2 ENSA ENTREP2 EPB41 EPHA2 EPHA3 EPHX1 ERBB4 ERFE ERICH1 ESRRG ESYT2 ETV1 EXOC2 EXOC4 EYA4 EZR FAM107B FAM110B FAM120A FAM13A FAM219B FARP2 FBXL17 FBXO34 FERMT2 FGGY FILIP1L FIS1 FLNB FLT1 FLT4 FMN2 FMNL2 FNDC3B FOXA1 FOXB1 FOXJ2 FOXO1 FRS2 FTCD FTO GALNT7 GALNTL6 GAREM1 GARNL3 GAS2L3 GATA4 GATAD2A GBF1 GCAT GFOD1 GFRA1 GINS3 GLI1 GLI3 GLIPR2 GLIS2 GLTP GMDS GNA12 GNAI1 GNAI2 GNB1 GOLM1 GPR107 GPX4 GRAMD4 GRB2 GRB7 GRIN2C GRK5 GSTA4 H6PD HADHB HDAC9 HEBP2 HEG1 HIPK3 HIVEP2 HLA-DQA1 HMCN1 HMGA2 HNRNPL HOXA1 HOXC4 HPS3 HS3ST3A1 HS6ST2 ID4 IFFO2 IFT54 IGF1R IGF2BP2 IL17RD ILRUN INF2 INHBA INPP5A INTS6L IP6K2 IQGAP2 IQSEC1 ITGA1 ITGA8 ITPK1 ITPR1 JAK1 JARID2 KANK1 KANSL1 KAT6B KAZN KCNAB2 KCNG3 KCNMA1 KCTD20 KHDRBS3 KIFC3 KITLG KLF16 KLF3 KLF9 KLHL29 KMT2E L3MBTL4 LAMA2 LAMA3 LAMA4 LARGE1 LASP1 LDLR LDLRAP1 LEF1 LHFPL2 LHFPL6 LIMA1 LIMK1 LIN9 LMNA LMX1B LPAR3 LPIN1 LRP1B LRRC41 LRRFIP1 LRRFIP2 LSS LTA4H LUC7L3 LYRM4 MAF MAGI1 MAP1LC3B MAP2 MAP2K3 MAP2K5 MAP3K21 MAP3K4 MAP3K5 MAP4K4 MAP7 MAP7D1 MAPK8IP1 MAPKAP1 MAPRE1 MARCHF3 MARK2 MB21D2 MCRIP1 MCTP1 MCU MCUR1 MECOM MED29 MEF2C MEIS1 MFAP3 MFSD6 MIDN MIF4GD MINDY3 MKNK2 MLLT3 MOV10 MPHOSPH6 MPHOSPH9 MRPL33 MRPS27 MTA2 MTHFD1L MTURN MTX2 MUC19 MXRA7 MYH15 MYH9 MYLIP MYLK2 MYO10 MYO1A MYOM1 NAA35 NAB1 NACC2 NBAS NCOA5 NCOA7 NDUFA12 NECTIN4 NEO1 NF2 NFIA NFIB NFIX NHEJ1 NHERF1 NHERF2 NIN NLK NLN NMNAT1 NMRK1 NOL6 NPAS2 NPM2 NR3C2 NR4A2 NRBP1 NRCAM NRG2 NRIP1 NSD1 NSUN3 NTN1 NTN4 NTRK2 NUAK1 NUMBL NUTF2 OGT OLFML2A OSBPL6 OTUD7B OVGP1 PACSIN2 PAF1 PAG1 PALLD PALM2AKAP2 PAN3 PAPSS2 PARD3 PARD3B PARD6G PARK7 PAWR PC PCGF3 PCGF5 PCMTD1 PCNX2 PCSK5 PDE10A PDGFC PDIA5 PERP PFDN1 PHACTR2 PI4KB PISD PITPNB PITPNM2 PLA2G1B PLAC1 PLAT PLCB1 PLD1 PLEKHG1 PLEKHM3 PLS3 PLXNA1 PMEPA1 PNKD POLR2A POLR3H POMT2 PPARD PPARGC1B PPFIBP1 PPIL6 PPL PPP1R14C PPP2R1B PPP2R2A PPP2R5C PPP5C PQBP1 PRDM16 PRDM6 PRIM2 PRKCE PRKD1 PRNP PRPF39 PRR5 PRRC2B PRRG1 PSD3 PSKH1 PSMD12 PSMG4 PTDSS1 PTGFRN PTPA PTPN1 PTPRA PTPRD PTPRM PTPRS PUM1 PXDN PXK PXN QKI RAB31 RAB9A RABL6 RAD51B RAF1 RALGPS1 RALY RAPGEF1 RAPGEF2 RAPGEF5 RARA RARS2 RASGEF1C RASSF3 RBM18 RBM48 RBMXL1 RCC2 REEP3 RELA RELT RERE RERG RFTN1 RFX6 RGMB RGP1 RHBDL3 RHOBTB1 RIC8B RIMKLB RMDN1 RNF150 RNF187 RNF217 RNF220 RNF6 RNH1 ROBO1 ROR1 RREB1 RTN4 RTN4RL1 RUNX1 RXRA SACK1B SAFB SALL1 SAMD4A SAMD4B SATB1 SBSPON SCAMP4 SCARB1 SCRN3 SDK1 SEC31A SEMA3A SEMA3C SEMA3D SERINC5 SERTAD2 SERTAD4 SETD1B SH3BP4 SH3D19 SH3GL1 SH3PXD2A SHB SIAH2 SIPA1L2 SLC15A4 SLC22A23 SLC25A17 SLC29A1 SLC2A12 SLC38A2 SLC43A2 SLC45A4 SLC6A6 SLC9A1 SLCO3A1 SLK SLX4IP SMAD1 SMAD3 SMAP1 SMARCB1 SMC3 SMG6 SMOX SMU1 SNCAIP SND1 SNU13 SNX29 SNX5 SNX9 SOBP SOD2 SOX6 SPATS2 SPATS2L SPTBN1 SREBF1 SRGAP2 SRSF3 SSBP3 STAT3 STAT4 STAT5B STEAP3 STK17A STK24 STON1-GTF2A1L STOX2 STX2 SUSD6 SYBU SYNJ2 TAB2 TAF12 TAGLN2 TANC1 TBC1D22A TBC1D2B TBC1D5 TBCE TCF12 TCF20 TEAD2 TET2 TFAP2A TFPI TGIF2 THADA THAP4 THRA TIAM2 TIMP2 TJAP1 TMEM131L TMEM181 TMEM201 TMEM248 TMEM51 TMOD1 TMTC1 TMTC2 TMX2 TNFRSF8 TNRC6A TOX2 TPRN TRAF3 TRAK1 TRAM2 TRIM2 TRIM9 TRIO TRIT1 TRMT11 TRMU TRPC4AP TSC22D4 TTC28 TTC3 TTC6 TULP4 TXLNA TXNRD1 UBB UBE2G1 UBE2G2 UBE2O UIMC1 ULBP3 ULK1 UNKL USP20 USP25 USP3 USP31 USP36 UST UTP4 VANGL1 VAV2 VDAC1 VGLL4 VIM VKORC1L1 VPS37B WDR20 WDR46 WLS WRNIP1 WWC1 WWP2 WWTR1 XRCC6 YTHDF2 ZBTB7B ZC3H12D ZC3H18 ZCCHC2 ZEB2 ZFAND6 ZFPM2 ZHX2 ZMIZ1 ZNF423 ZNF511 ZNF536 ZNF587B ZNF704 ZNF710 ZNF786 ZSWIM6

Column: NIHMS2219892-supplement-4.xlsx-Sheet1-Unnamed_30
Genes (278): ABCB1 ABCB10 ABHD17A ABR ACOXL ACSL3 ACTB ADAM12 ADGRA2 ADGRV1 ADIPOR2 AEBP2 AMBRA1 AMFR ANK1 ANK3 ANKH ANKRD28 APBB2 ARHGAP24 ARHGAP35 ARHGAP5 ARHGEF3 ARID5B ARK2C ARL4C ARL8B ARVCF ATG13 ATP11C ATRNL1 AUTS2 BACE2 BAZ1A BCAS3 BCAS4 BMP5 BRIX1 BTG3 C14orf132 CACNA2D3 CAMK1D CAMK4 CAMTA1 CAPN2 CARMIL1 CAV2 CCNY CCS CCSER2 CDC123 CDKN1A CECR2 CELF2 CEP112 CERKL CHST3 CKAP4 CMIP CNNM2 COL4A6 CSPG4 CTBP2 CUX2 CYB5B DAAM1 DBP DHRSX DISC1 DLG5 DNAH17 DNAJB12 DNM3 DST EBF1 EBF3 EDIL3 EEFSEC EGLN3 ELL2 ENC1 ENOX1 ERBB4 ERC2 ERICH1 ERRFI1 EXOC2 EXT1 EYA4 FAM107B FAM13C FBLN1 FBXO42 FBXO9 FHIP1A FLT1 FMR1 FNTB FOXO1 FRAS1 FRMD4B FRMD6 GALNT2 GALNT3 GALNTL6 GARRE1 GCC2 GDF15 GIPC1 GMDS GNAI1 GNG4 GPC3 GPHN GRIP1 GSE1 GTF3C4 HDAC11 HDAC9 HMG20A HOOK2 HS3ST3B1 IGFBP7 INHBA ITGA2 ITPR1 JARID2 JAZF1 KAT2B KCNQ5 KITLG KMT2E LAMA3 LEF1 LHFPL6 LIN54 LTBP1 MAP2 MAPK4 MAPKAPK3 MAST4 MAT2B MBNL1 MCC MED16 MIA2 MINK1 MLLT10 MLLT3 MORF4L1 MPP7 MR1 MRTFA MSI2 MTG1 MTURN MUC19 MYO9B NALCN NAV1 NBAS NCAM1 NECTIN4 NKAIN2 NOP58 NOS1AP NRBP1 NUAK1 OTULIN PAG1 PALM2AKAP2 PARK7 PBX1 PC PCNX2 PCSK5 PDGFC PFKP PGPEP1 PHF21A PISD PLB1 PLD1 PLEK2 PLEKHA5 PLEKHH3 PLPP4 PLXNA4 POLG2 POU2F1 PPP1R1C PPP2R2D PREP PTPN1 PTPN14 PTPRK PTPRO QTGAL RBM20 RELA RFTN1 RFX3 RGS12 RNF187 RNF217 RNPEP ROBO1 ROR2 RPIA RPS6KA5 RSBN1L RUFY3 RUNX1 RUVBL2 SCAP SCARB1 SEMA6A SEMA6D SEPTIN11 SESN1 SETBP1 SGMS1 SH2D4A SH3PXD2A SLC22A23 SLC25A12 SLC35E3 SLC39A11 SLC43A2 SMAD6 SMAD7 SMOC1 SMU1 SMYD4 SNU13 SOX13 SPECC1 SRGAP1 STK17A SUFU SUGCT SUSD6 SYN3 TBC1D5 TCF7L2 TCP11L1 TENM3 TEX9 THRB THSD4 TIGD5 TIMP2 TMED8 TMEM181 TMT1A TMTC3 TNFAIP8 TNRC6B TRAF3IP2 TTC28 UBA2 UNC5B UNC5C UPP1 UQCC1 VTI1A WDR31 WDR70 WWP2 XPO7 XRCC5 ZBTB16 ZDHHC14 ZFHX3 ZHX2 ZMIZ1 ZMYM4 ZNF778

Column: NIHMS2219892-supplement-4.xlsx-Sheet1-Unnamed_38
Genes (98): ABCD3 ABTB3 ADAM11 ADNP2 AGAP1 ALPK2 ANK1 APP ARHGAP26 ARHGAP5 ARL4C ARVCF ATG4A BMP7 BTG3 CABIN1 CACHD1 CARD6 CCDC88C CDC50A CDK16 CDKN1A CELF2 CTNNA1 DENND5A DNAJB6 EGLN3 ERFE ERI3 EXOC2 EXT1 EYA4 FAF1 FAM13C FAT3 FHOD3 FMNL2 FOXK2 GALNT3 GDF15 GPHN GRIP1 GSE1 HEXB IFT54 KDM4B KITLG LAMA3 LEF1 LRCH1 LRIG3 MICAL3 MSL2 MUC19 MVB12B NAV3 NKAIN2 NOS1AP OSBPL3 OSBPL8 PBX1 PCNX2 PDE4D PDGFC PIK3CB PLXNA4 PPP2R2A PTPRM RCC2 RFX6 ROBO1 RPS6KA5 RPTOR SCAP SEMA6D SERTAD2 SLC12A7 SLC25A36 SMIM3 SMOC1 SPEN SPRING1 SPTLC2 SUSD6 TAB2 TCF4 TGFBR3 TMED8 TMEM181 TMEM201 TSPAN5 UQCC1 USP36 USP9X VAV2 WNK1 YBX3 ZNRF3

Column: NIHMS2219892-supplement-4.xlsx-Sheet1-Unnamed_46
Genes (238): ABHD17A ACIN1 ACO2 ACTR2 ADAM12 AGPS AIMP2 ALDH1A2 ANAPC1 ANXA1 AP3S1 ARHGAP28 ARHGAP35 ARK2C ARL10 ATF3 ATG7 ATXN1 AUTS2 B3GLCT BAIAP3 C12orf76 C1orf159 C1orf198 C1orf21 CABIN1 CAMK1D CAMTA1 CAP2 CAPN2 CCDC50 CD81 CD99 CDC123 CDC42BPB CDC50A CDKN2A CDYL CKAP4 CMSS1 CNN3 CNOT6 COG3 COL5A1 COLEC12 CSRP2 CTIF CUBN CUEDC1 CUL4B DENND5B DHX30 DIAPH1 DNAJB12 DNAJC15 EDEM1 EFNA5 EGLN3 EHBP1 EIF3H EIF4G3 EIF4H ELP1 ELP5 EMC3 EMP3 ENAH ENSA ENTPD6 ERGIC1 ETV5 EYA4 FARP2 FBLN1 FLT1 FNDC3A GATAD2B GLI3 GNAS GNG12 GPS1 GRID2 GRK2 GRK5 GTF2F2 HDLBP HK2 HMG20A HNRNPA1L3 HNRNPAB HSF2 INTS7 ITCH ITGA8 KCNK1 KCNMA1 KCTD20 KIAA1671 KIF6 KLF15 LAMA4 LASP1 LDHB LDLRAD4 LRCH1 LYRM4 MAML1 MAMSTR MAPK4 MAPRE1 MBIP MBNL2 MED12L MKNK2 MLLT3 MORF4L1 MOV10 MRPS27 MTA1 MTA2 MYO1B NBAS NCAM1 NCKAP1 NCKAP5 NCSTN NDUFAF2 NFIA NFIB NIN NMT1 NR2F2 NTN1 NUMB PBX1 PERP PFDN1 PHACTR1 PHACTR2 PIK3C2B PKD1L1 PKM PLAC1 PLXNA1 PMEPA1 POLE4 POLR1B POLR3H PPCS PPFIBP1 PPP5C PRDM10 PRKDC PTK7 PTPA PTPN1 PTPRA PTPRG RAB11A RBFOX2 RHBDL3 RNF187 RNF217 RPL3 RPL38 RPN1 RPS19BP1 RPS29 RTN4 RUNX1 S100A10 SACK1G SBF2 SBSPON SCARA5 SDK1 SEMA3C SEMA3D SEMA3E SEMA6A SGSM2 SLC12A9 SLC22A23 SLC25A12 SLC25A36 SLC35F2 SLC7A5 SMARCB1 SMU1 SNCA SNU13 SNX25 SOD2 SORBS2 SPC25 SPTB SSBP1 STK4 TAB2 TBCD TCF7L2 TEAD1 TENM3 TIAM1 TMBIM6 TMEM120B TMEM134 TMOD1 TMX2 TNFRSF1A TOMM70 TP53BP2 TSHZ3 TTC19 UBE2E3 UPP1 UQCC1 URI1 USP10 USP11 UST VCAN VGLL4 VWA8 WDR13 WDR20 WDR70 WIPF3 WWP2 XDH XKR6 XRCC5 XRCC6 ZBTB35 ZEB2 ZNF587B ZNF608 ZNF697

Column: NIHMS2219892-supplement-4.xlsx-Sheet1-Unnamed_54
Genes (159): AATF ACACA ACTMAP ADGRV1 APP ARHGAP22 ARHGEF10L ATXN7L1 B3GALT6 BAHCC1 BAZ1A BSN BTBD2 CARD6 CARM1 CAV2 CCDC88C CD109 CDKN1A CDT1 CECR2 CHST3 COBL COL18A1 COL5A1 CRTC1 CTBP2 CTIF CUEDC1 CXADR DDRGK1 DEAF1 DERL3 DLC1 DSE DUSP5 E2F1 EEF2 EFHC1 EME2 ENTREP2 EXOC2 EYA4 FAM110B FAM222B FBRS FGGY FLT4 FNDC3B FOXO6 FRMD4A GNAI1 GNAS GSE1 HAUS5 HDAC4 HMGCS1 HNRNPL HNRNPUL1 IFFO1 IGF1R INF2 IP6K2 KCTD15 KIF5C KITLG KLF3 KTN1 LHFPL6 LIMK2 LMNB2 LONP1 LPAR6 LSR LTBP1 MCAM METTL16 MINK1 MKNK2 MOB3A MTA1 MYL5 MYO5B NDST4 NFATC2 NFIB NHERF1 NPRL3 OSBPL8 PAM16 PDE10A PDIA5 PHC2 PHYKPL PIEZO1 PIGQ PKNOX2 PLEKHA7 PLEKHG1 POC1A PPEF1 PRKCA PRKCSH PRLR PRORP PRPF6 PRSS16 PXDN RAD51B RBFOX3 RBMS2 RHBDD3 RIMKLB RNF187 RNF40 ROBO1 RUNX2 SAMD11 SAMD4B SEMA3A SIPA1L2 SLC33A2 SMAD6 SMG9 SMOC1 SMPX SPINT2 SRC SSBP3 STRAP STUM STX1A STXBP6 TENT4A TLE3 TMCC2 TMEM266 TNS3 TP73 TTC34 TUBA1C UBE2I UBN1 UNC5B UQCC1 URI1 USP2 VPS13D WBP1L WDR25 WDR62 WNT3 WWTR1 ZBTB38 ZBTB7C ZNF319 ZNF423 ZNF536 ZNF598

Column: NIHMS2219892-supplement-5.xlsx-Supplementary_Data_4-name
Genes (211): AEBP2 ARNT ATF2 BCL11A BCL11B BCL6B BHLHE40 CBLL2 CTBP1 CTCF EGR2 ELF4 EP300 FEZF1 FOXA1 FOXK2 FOXM1 GFI1B GLI2 GLI4 GLIS1 GLIS2 HDGF HIC1 IKZF3 INSM2 KLF1 KLF10 KLF16 KLF17 KLF7 KLF8 KLF9 L3MBTL2 LEF1 MAZ MYNN MZF1 NFRKB OSR2 OVOL3 PATZ1 PKNOX1 PRDM1 PRDM10 PRDM2 PRDM4 PRDM6 RBAK REPIN1 REST SALL2 SCRT1 SCRT2 SP1 SP2 SP3 SP7 SUZ12 TARDBP TCF7L2 TRIM28 TSHZ1 WT1 YY1 YY2 ZBTB1 ZBTB10 ZBTB11 ZBTB12 ZBTB17 ZBTB20 ZBTB21 ZBTB26 ZBTB44 ZBTB48 ZBTB49 ZBTB6 ZBTB7A ZBTB8A ZEB1 ZEB2 ZFHX2 ZFP3 ZFP37 ZFP41 ZFP69B ZFX ZIC2 ZNF10 ZNF112 ZNF114 ZNF121 ZNF132 ZNF133 ZNF138 ZNF140 ZNF146 ZNF148 ZNF155 ZNF157 ZNF16 ZNF169 ZNF174 ZNF175 ZNF18 ZNF184 ZNF189 ZNF19 ZNF2 ZNF202 ZNF211 ZNF214 ZNF221 ZNF223 ZNF23 ZNF239 ZNF24 ZNF248 ZNF26 ZNF263 ZNF266 ZNF274 ZNF280C ZNF280D ZNF292 ZNF302 ZNF311 ZNF324 ZNF335 ZNF34 ZNF341 ZNF350 ZNF354C ZNF362 ZNF366 ZNF37A ZNF384 ZNF391 ZNF394 ZNF398 ZNF404 ZNF416 ZNF423 ZNF426 ZNF433 ZNF449 ZNF473 ZNF48 ZNF488 ZNF501 ZNF510 ZNF513 ZNF514 ZNF518A ZNF521 ZNF529 ZNF530 ZNF544 ZNF547 ZNF548 ZNF549 ZNF555 ZNF558 ZNF560 ZNF561 ZNF571 ZNF580 ZNF585B ZNF596 ZNF600 ZNF610 ZNF621 ZNF623 ZNF624 ZNF626 ZNF629 ZNF639 ZNF654 ZNF658 ZNF660 ZNF664 ZNF670 ZNF677 ZNF680 ZNF692 ZNF701 ZNF704 ZNF707 ZNF747 ZNF76 ZNF768 ZNF770 ZNF776 ZNF777 ZNF785 ZNF791 ZNF792 ZNF830 ZNF837 ZNF843 ZSCAN16 ZSCAN18 ZSCAN21 ZSCAN23 ZSCAN26 ZSCAN30 ZSCAN4 ZSCAN5A ZSCAN5C ZXDB
